Paper: PMC7576197
Source: Rummagene, which extracts columns of genes from supplementary tables. Genes are given as human symbols even where the study used another organism, and not in the table's order.

Column: 42003_2020_1328_MOESM4_ESM.xlsx-Sheet1-Unnamed_1
Caption: substrate identification method using a probe that fused TUBE to an E3 ligase (Fig. **1**)  Supplementary Data 1
Genes (917): AAMP, AASDHPPT, ABCE1, ABHD3, ABHD4, ACLY, ACOT13, ACSL4, ACTBL2, ACTL6A, ACTR2, ACTR3, ACTR6, ACTR8, ADNP2, ADRM1, ADSS2, AEBP2, AFF4, AGTPBP1, AIP, AKAP13, ALDOA, ALG10, AMD1, AMOT, ANAPC5, ANAPC7, ANGEL1, ANGEL2, ANKMY2, ANP32A, ANP32B, ANP32E, ANXA1, ANXA2, ANXA8L1, AP1M1, AP2A1, AP2M1, AP2S1, APEX2, APOL2, ARCN1, ARF3, ARF4, ARF6, ARIH1, ARIH2, ARL2, ARL3, ARL4A, ARL4C, ARL4D, ARL5B, ARL6IP1, ARMC6, ARPC3, ASH2L, ASNS, ASPSCR1, ATG4A, ATP1A1, ATP2B2, ATP5MK, ATP6V1A, ATP6V1E1, ATXN10, AUP1, AURKB, BAG6, BAX, BCAP31, BCCIP, BCL2L14, BCLAF1, BCOR, BDH2, BIRC6, BNIP1, BSG, BTBD1, BTBD2, BTF3L4, BTN2A2, BUB1B, BUB3, BUD31, BZW1, CAB39, CACYBP, CAD, CALCOCO1, CAPN7, CASC3, CASP9, CBX1, CBX5, CCDC167, CCDC6, CCNA2, CCNC, CCND2, CCT3, CCT4, CCT5, CCT7, CCT8, CD81, CDC123, CDC20, CDC34, CDC42, CDC45, CDC73, CDIPT, CDK1, CDK16, CDK2, CDK4, CDK5RAP2, CELF1, CENPF, CEP120, CEP78, CERS2, CFL1, CHAF1B, CHEK1, CHMP1A, CHMP1B, CHMP2A, CHORDC1, CHRNA5, CIB1, CKB, CLIC1, CLIC4, CLINT1, CLN3, CLNS1A, CLPTM1, CMIP, CMSS1, COPA, COPG1, COPZ1, CPNE3, CPNE8, CPSF1, CPSF2, CPSF6, CPT1A, CRABP2, CRY2, CSDE1, CSNK1A1, CSNK1D, CSTB, CSTF2, CSTF2T, CTBP2, CTNNA1, CTNNAL1, CTNNB1, CUEDC2, CUL1, CUL5, CYC1, CYFIP2, CYP51A1, CZIB, DAD1, DARS2, DCAF7, DCAKD, DCTN4, DCXR, DDB1, DDI2, DDIT4, DDOST, DDX17, DDX21, DDX39B, DDX5, DEGS1, DHCR24, DHCR7, DHX9, DIAPH1, DIMT1, DIRAS1, DIS3, DNAAF10, DNAJA1, DNAJB6, DNAJC30, DNMT1, DNMT3A, DPH5, DPY30, DRG1, DSP, DUSP3, DUT, DVL2, DYNLL1, DYNLRB1, DYNLT1, DZIP3, EAPP, EDF1, EEF1A1, EEF1D, EEF1G, EEF2, EFTUD2, EHMT1, EIF1, EIF1AD, EIF2B1, EIF2S2, EIF2S3, EIF3A, EIF3B, EIF3CL, EIF3E, EIF3G, EIF3I, EIF3K, EIF3M, EIF4A1, EIF4A3, EIF4G1, EIF5A, ELAVL1, ELP2, EMC1, EMC7, EMC8, EMG1, EPB41L2, EPHA7, ERCC2, ERH, ESYT1, ETF1, ETNK1, EXOC1, EXOSC5, FABP5, FAF2, FAIM, FANCA, FANCI, FASN, FBXO21, FBXO22, FBXO28, FBXO3, FDPS, FHL1, FHL2, FHL3, FIBP, FIS1, FKBP1A, FKBP4, FUNDC2, FXR1, FZR1, G2E3, G3BP1, GABARAP, GABARAPL2, GABBR2, GANAB, GAR1, GART, GCFC2, GDAP2, GEMIN6, GLO1, GLRX3, GLUL, GMNN, GNAI3, GNAS, GOLGA7, GPN1, GPS1, GRB2, GSTA4, GTF2B, GTF2H3, GTF3C1, GTF3C4, GTF3C5, GYS1, H1-2, H2AC25, H2AX, H2BC21, HAT1, HDAC1, HDAC2, HDAC8, HEBP1, HECTD1, HELLS, HIF1A, HIF1AN, HIVEP1, HIVEP2, HK2, HLA-A, HLA-B, HM13, HMGB1, HMGB2, HMGB3, HMGCR, HNRNPA1, HNRNPC, HNRNPF, HNRNPH1, HNRNPK, HNRNPL, HNRNPM, HNRNPU, HSD17B10, HSDL1, HSF2, HSP90AA1, HSP90AB1, HSP90B1, HSPA1L, HSPA4, HSPA5, HSPA8, HTATIP2, HTATSF1, HTRA2, HUS1, HUWE1, IDE, IFT56, IGF2BP1, ILF2, ILF3, IMPDH2, IRS4, IST1, ISYNA1, ITFG2, ITM2B, ITM2C, JAK1, KAT7, KCTD10, KCTD3, KCTD5, KDM1A, KDM1B, KDM4B, KIF1A, KIF1B, KIF2A, KLHL11, KLHL13, KLHL9, KPNA2, KPNA6, KRAS, LAGE3, LAMB3, LAS1L, LBR, LDHA, LDHB, LMAN1, LMF2, LMNA, LMNB1, LMNB2, LONRF2, LRBA, LRCH2, LRR1, LRRC41, LRRC42, LSM2, LSM7, LYPLA1, MACROH2A1, MAD2L1, MAD2L2, MAGED1, MAGED2, MAGOH, MANEAL, MAP1LC3B, MAPK13, MAPK14, MAPRE1, MARCKSL1, MAT2A, MATR3, MCL1, MCM2, MCM3, MCM4, MCM6, MCM7, MCM8, MCMBP, MED10, MED18, MED20, MED30, MED4, MED6, MEN1, METAP2, METTL5, MFN1, MFN2, MIB1, MIX23, MKRN1, MOB1B, MORF4L1, MOV10, MSH6, MSMO1, MSN, MTA2, MTARC1, MXI1, MYC, MYH10, MYO6, NAA10, NAA50, NACA, NAP1L1, NARS1, NAT10, NCAPG2, NCAPH, NDFIP1, NDFIP2, NDUFA1, NEK7, NFATC2IP, NFXL1, NIBAN2, NKIRAS1, NKIRAS2, NMD3, NOC2L, NOMO2, NONO, NOP56, NPM1, NR2F2, NSMCE1, NTPCR, NUCKS1, NUCLEOLIN, NUDT16L1, NUDT21, NUP133, NUP155, NUP160, NUP188, NUP205, NUP37, NUP43, OCLN, OLR1, OSGEP, PABPC1, PAF1, PAIP2, PALM3, PARP1, PAWR, PBRM1, PCBP2, PCNA, PDCD10, PDCD5, PDZD11, PEBP1, PEG10, PELO, PEX7, PFN1, PGK1, PGRMC1, PHGDH, PIP5K1A, PIP5K1C, PITPNB, PJA1, PLCG1, PLK1, PLS3, PMAIP1, PMPCA, PMVK, PNMA1, PNP, POGK, POGZ, POLA1, POLD1, POLE, POLR2A, POLR2B, POLR2L, POT1, PPIB, PPIL2, PPIL4, PPM1B, PPP1CC, PPP2CB, PPP2R1A, PPP2R2A, PPP2R2D, PPP4C, PREPL, PRKACA, PRKAG1, PRKAR1A, PRKCD, PRKDC, PRPF38B, PRPF40A, PRPF8, PRPS2, PSAT1, PSIP1, PSMA1, PSMA3, PSMA4, PSMA6, PSMA7, PSMB1, PSMB2, PSMB3, PSMB5, PSMC2, PSMC3, PSMC5, PSMC6, PSMD1, PSMD10, PSMD14, PSMD2, PSMD3, PSMD4, PSMD7, PSMG1, PSMG3, PTBP1, PTDSS1, PTGES2, PTGES3, PTMA, PTOV1, PTP4A1, PTPN14, PTPRZ1, PWP1, PYGL, RAB11A, RAB1A, RAB7A, RABGGTB, RAC1, RAD51, RADX, RAN, RANBP1, RARS1, RASEF, RB1, RBAK, RBBP7, RBM22, RBM39, RCBTB1, RDH11, RDX, REPIN1, RERE, RETSAT, RFC3, RFWD3, RHEB, RHOA, RHOBTB3, RHOV, RLIM, RNF114, RNF123, RNF166, RNF185, RNF187, RNF20, RNF40, RNF5, RNF6, RNF8, RO60, ROCK1, RPA1, RPA2, RPA3, RPL10, RPL10A, RPL11, RPL12, RPL13A, RPL15, RPL18, RPL19, RPL22, RPL23, RPL24, RPL27, RPL3, RPL30, RPL35, RPL35A, RPL4, RPL6, RPL7, RPL7A, RPL8, RPL9, RPLP2, RPN1, RPS10, RPS13, RPS14, RPS15A, RPS18, RPS2, RPS20, RPS24, RPS25, RPS3, RPS3A, RPS4X, RPS6, RPS7, RPS8, RPS9, RRM1, RRP15, RSL1D1, RUVBL1, RWDD1, S100A10, S100A16, S100A4, S100A6, SAE1, SAMHD1, SAR1A, SAT1, SBDS, SCAF1, SCAMP3, SCD, SCOC, SDCBP, SDF2L1, SEC11C, SEC22B, SEC23A, SEC23B, SEC61A1, SERBP1, SERF2, SERINC1, SESTD1, SET, SF3B1, SF3B2, SF3B3, SH3BGRL3, SHPK, SIAH1, SIRT1, SKIC8, SKP1, SKP2, SLC16A1, SLC19A1, SLC1A5, SLC25A5, SLC25A6, SLC29A1, SLC33A1, SLC38A5, SLC7A11, SLC7A2, SLC7A5, SMARCA4, SMARCC1, SMARCC2, SMC1A, SMC3, SMU1, SNAPC3, SNRPA, SNRPA1, SNRPB, SNRPB2, SNRPD3, SNRPE, SNRPF, SNRPG, SOAT1, SOX9, SPATC1L, SPC25, SPOP, SPRTN, SQLE, SRI, SRP14, SRPK1, SRPRB, SRSF1, SRSF3, SRSF7, SRSF9, SSR4, SSRP1, SSU72, STAG2, STAM, STARD4, STAT3, STIP1, STK24, STT3A, STX8, STXBP2, SUB1, SUFU, SUMO2, SUMO4, SUPT16H, SUV39H1, SUZ12, SYNCRIP, TAB1, TAF1B, TALDO1, TAP2, TARDBP, TARS1, TASOR, TBC1D23, TBCA, TBCB, TBL1X, TBP, TDRD6, TECR, TELO2, TGFBR1, THOC3, THOC6, TIMM8A, TIMM8B, TIPRL, TMBIM6, TMED9, TMEM129, TMEM165, TMEM18, TMEM209, TMEM33, TMEM39A, TMPO, TMUB1, TNFAIP1, TNKS, TOMM20, TOP2A, TOP3A, TP53, TP53BP2, TPM4, TPR, TRA2A, TRA2B, TRAF2, TRAF7, TRAPPC1, TRAPPC2L, TRIM11, TRIM24, TRIM27, TRIM28, TRIM29, TRIM44, TRIM65, TRIP12, TRMT2A, TRPC4AP, TSNAX, TSPYL1, TSPYL2, TSR3, TTC4, TUBA1A, TUBA1B, TUBAL3, TUBB, TUBB2A, TUBB4A, TUBB4B, TUBB6, TUBG1, TXLNA, TXNL4A, TYMS, TYW1, UBB, UBE2A, UBE2D2, UBE2D3, UBE2E3, UBE2G1, UBE2N, UBE2R2, UBE3A, UBE3C, UBE4B, UBL5, UBR2, UBR5, UBXN1, UCK2, UHRF1, ULK3, UNC45A, UNC5C, URB2, USP11, USP14, USP22, USP25, USP36, USP5, USP54, USP9X, UTP15, UXT, VCP, VPS26A, VPS26C, VPS29, VPS33A, VPS33B, VPS4B, WBP1L, WDR12, WDR26, WDR36, WDR59, WDR74, WDR75, WDR82, WLS, WRAP73, XIAP, XRCC5, XRCC6, YBX1, YPEL5, YWHAB, YWHAE, YWHAH, YWHAQ, YWHAZ, YY1, ZDHHC9, ZER1, ZFP1, ZMYM3, ZNF207, ZNF317, ZNF337, ZNF460, ZNF569, ZNF610, ZNF622, ZNF629, ZNF630, ZNF675, ZNF768, ZNF771, ZNF772, ZNHIT3, ZNHIT6, ZUP1
